Gene lists read by software from the paper's tables and supplementary files (Rummagene). Names were converted to human gene symbols, whatever the organism studied; row order is not kept.

Genes (8): NEUROG1, CHFR, SULF2, CACNA1G, WRN, RUNX3, IGF2, SOCS1
Column: mmc1.xlsx-Sheet1-Supplementary_material_1_Sequence_information_of_primers_used_for_the_methylation-specific_PCR_assay
Caption: set anneals to and amplifies unmethylated alleles. The detailed primer information is provided in **Supplementary material 1**  Supplementary material 1Sequence information of primers used for the methylation-specific PCR assay

Paper: PMC6297269
